Paper: PMC9751379
Source: Rummagene, which extracts columns of genes from supplementary tables. Genes are given as human symbols even where the study used another organism, and not in the table's order.

Column: fnut-09-1063286.nxml--Gene
Caption: **Table 2**  Influence of dietary factors in gene expression of genes associated with obesityADRB2ADRB3APOA5CETPCYP1A2CYP2R1CYP7A1FABP2FADS1FADS2FTOFUT2GIPRIRS1LEPLIPCMC4RMTHFRMYRFNOS3NPYPCSK1PPARGTCF7L2TFR2UCP1UGT1A1
Genes (28): ADRB2 ADRB3 APOA5 CETP CYP1A2 CYP2R1 CYP7A1 FABP2 FADS1 FADS2 FTO FUT2 GC GIPR IRS1 LEP LIPC MC4R MTHFR MYRF NOS3 NPY PCSK1 PPARG TCF7L2 TFR2 UCP1 UGT1A1

Column: fnut-09-1063286.nxml--Target_genes
Genes (27): ADRB2 ADRB3 APOA5 CETP CYP1A2 CYP2R1 CYP7A1 FABP2 FADS1 FADS2 FTO FUT2 GIPR IRS1 LEP LIPC MC4R MTHFR MYRF NOS3 NPY PCSK1 PPARG TCF7L2 TFR2 UCP1 UGT1A1
